Paper: PMC9959519
Source: Rummagene, which extracts columns of genes from supplementary tables. Genes are given as human symbols even where the study used another organism, and not in the table's order.

Column: pharmaceutics-15-00448.nxml--Formulation_Code
Caption: on loading efficiency (LE%) and particle size, namely MDD, PDI, and ZP, were evaluated (**Table 2**)  Characteristics of studied honokiol-loaded formulationsF1F2F3F4F5F6F7F8F9F10F11F12F13F14F15
Genes (10): F5, F12, ATP5PF, F10, F3, F9, F2, F7, F11, F8
